Paper: PMC11644011
Source: Rummagene, which extracts columns of genes from supplementary tables. Genes are given as human symbols even where the study used another organism, and not in the table's order.

Column: nutrients-16-04088.nxml-Table_1-SIRT
Genes (7): SIRT1, SIRT2, SIRT3, SIRT4, SIRT5, SIRT6, SIRT7
